Source: Rummagene, which extracts columns of genes from supplementary tables. Genes are given as human symbols even where the study used another organism, and not in the table's order.

Genes (14): APC, BRAF, CTNNB1, EGFR, ERBB2, FBXW7, FGFR3, IDH1, KRAS, PIK3CA, PTEN, SMAD4, STK11, TP53
Column: pone.0188174.s002.docx-0-Gene
Caption: correlation coefficient 0.89 when considering all variants regardless of variant frequency, Fig 5A and **S2 Table**  List of mutations covered by the TGS panel.(DOCX)  Click here for additional data file

Paper: PMC5697854
